Source: Rummagene, which extracts columns of genes from supplementary tables. Genes are given as human symbols even where the study used another organism, and not in the table's order.

Genes (36): STIM1, ALG2, CHRNB1, CHRNA1, CHRNE, COL13A1, CPT2, VAMP1, ALG14, COLQ, CYB561, AMPD1, DPAGT1, SCN4A, MUSK, CHRND, AMPD3, DBH, AGRN, MYO9A, SLC5A7, SYT2, SLC6A2, PHKA1, SNAP25, LRP4, ORAI1, GFPT1, SLC18A3, SLC25A1, PYGM, DOK7, RAPSN, SERPINA6, PREPL, CHAT
Column: ACTA-91-01.nxml--Gene
Caption: Syndromes characterized by fatigue and muscular weakness for which the genetic basis is known. AD = autosomal dominant; AR = autosomal recessive; XLR = X-linked recessive; GSD = glycogen storage disease; MMDD = myopathy due to myoadenylate deaminase deficiency; TAM = tubule aggregate myopathy; ORTHYP = orthostatic hypotension; CMS = congenital myasthenic syndromeGSD5 (McArdle disease)Corticosteroid-binding globulin deficiencyMMDDErythrocyte AMP deaminase deficiencyStress-induced myopathic carnitine palmitoyltransferase II deficiencyGSD9DTAM1TAM2ORTHYP1ORTHYP2Orthostatic intoleranceCMS8CMS15CMS7CMS22CMS12CMS20CMS1A, CMS1BCMS3A, CMS3B, CMS3CCMS5CMS10CMS14CMS9CMS6CMS21CMS19CMS17CMS11CMS13CMS25CMS24CMS4A, CMS4B, CMS4CCMS2A, CMS2CCMS16CMS18CMS23

Genes (26): AMPD1, COLQ, SYT2, COL13A1, DOK7, LRP4, GFPT1, SNAP25, SCN4A, CYB561, MUSK, VAMP1, MYO9A, AGRN, SLC25A1, SLC18A3, ORAI1, RAPSN, ALG14, CHAT, STIM1, DPAGT1, ALG2, SLC5A7, DBH, PREPL
Column: ACTA-91-01.nxml--Phenotype

Paper: PMC8023128
